Paper: PMC7754972
Source: Rummagene, which extracts columns of genes from supplementary tables. Genes are given as human symbols even where the study used another organism, and not in the table's order.

Column: EHF2-7-4151.nxml--Unnamed_0
Caption: in age‐adjusted and sex‐adjusted Cox regression analyses (median follow‐up time 10.8 years, IQR 10.2–11.7; 10**5**)  Cox regression analysis for risk of incident heart failureHRGAL4CTSDFABP4PON3IGFBP2CD163PAI
Genes (7): CD163, CTSD, FABP4, HR, IGFBP2, LGALS4, PON3
